Paper: PMC4612580
Gene lists read by software from the paper's tables and supplementary files (Rummagene). Names were converted to human gene symbols, whatever the organism studied; row order is not kept.

Column: v1.xml-Table_1-Biomarker
Genes (6): CCL3 CCL4 GZMB HSPA1A IL1A MMP8
